Source: Rummagene, which extracts columns of genes from supplementary tables. Genes are given as human symbols even where the study used another organism, and not in the table's order.

Genes (9): ADCY1 ADCY2 ADCY3 ADCY4 ADCY5 ADCY6 ADCY7 ADCY8 ADCY9
Column: v1.xml-Table_1-AC_isoform

Paper: PMC4441802
